Gene lists read by software from the paper's tables and supplementary files (Rummagene). Names were converted to human gene symbols, whatever the organism studied; row order is not kept.

Genes (17): ACACA, ACADS, ADIPOR1, ADIPOR2, CCL19, CCNB1, CEBPB, CPT1A, F2, FCGR2B, HTRA3, IFITM2, KIF22, MMP14, OLR1, PBK, XCL1
Column: 41598_2025_24946_MOESM2_ESM.xlsx-Sheet1-Unnamed_1

Paper: PMC12635091
